Gene lists read by software from the paper's tables and supplementary files (Rummagene). Names were converted to human gene symbols, whatever the organism studied; row order is not kept.

Genes (6): TRIM11 TRIM15 TRIM23 TRIM37 TRIM47 TRIM67
Column: biomolecules-14-01038.nxml-Table_1-Diseases

Genes (12): TRIM14 TRIM16 TRIM21 TRIM22 TRIM24 TRIM26 TRIM28 TRIM31 TRIM33 TRIM38 TRIM56 TRIM65
Column: biomolecules-14-01038.nxml-Table_2-Diseases

Paper: PMC11352684
